Paper: PMC12081747
Source: Rummagene, which extracts columns of genes from supplementary tables. Genes are given as human symbols even where the study used another organism, and not in the table's order.

Column: 41598_2025_928_MOESM1_ESM.docx-1-Unnamed_0; 41598_2025_928_MOESM1_ESM.docx-2-Unnamed_0; 41598_2025_928_MOESM1_ESM.docx-3-Unnamed_0
Genes (14): CCL2 CCL20 IFNL2 IL10 IL13 IL17A IL17F IL2 IL22 IL3 IL4 IL5 IL6 IL9
